Paper: PMC12125931
Gene lists read by software from the paper's tables and supplementary files (Rummagene). Names were converted to human gene symbols, whatever the organism studied; row order is not kept.

Column: 12964_2025_Article_2254.nxml-Table_2-Type
Genes (15): RBM15, ELAVL1, METTL5, WTAP, YTHDF2, YTHDF3, YTHDC1, ZCCHC4, ALKBH5, ALKBH3, METTL14, HNRNPA2B1, ALKBH1, YTHDC2, METTL16

Column: 12964_2025_Article_2254.nxml-Table_3-m6A_regulators
Genes (9): IGF2BP2, WTAP, YTHDC1, FTO, METTL14, HNRNPC, ALKBH5, YTHDF2, METTL3

Column: 12964_2025_Article_2254.nxml-Table_3-Expression
Genes (16): NLRC5, MTCL2, ATG2A, DHCR7, FOXM1, HSPA9, AXIN2, TRAF1, ESR1, DDIT4, PIK3R1, CDK6, FOXO1, AURKB, PBK, COX6B2
